Paper: PMC11803115
Gene lists read by software from the paper's tables and supplementary files (Rummagene). Names were converted to human gene symbols, whatever the organism studied; row order is not kept.

Column: 41419_2025_Article_7385.nxml-Table_2-Targets
Genes (19): DZIP1, VSIR, IL4, PLEK2, VCAN, HIGD1B, CPT1C, ATXN2, RIPK2, LGMN, SERPINE2, ANTXR1, MFGE8, CXCL5, HHLA2, NOTCH3, MFAP2, RNPEP, IER3
